Gene lists read by software from the paper's tables and supplementary files (Rummagene). Names were converted to human gene symbols, whatever the organism studied; row order is not kept.

Genes (29): AOAH, BCKDK, CARD9, CCDC50, DNLZ, ENTR1, ERG, HEMK2, HLA-C, HLA-DPB1, HLA-DQA1, HLA-DQB1, HLA-DRA, HLA-DRB1, HLA-DRB5, HSD17B8, INPP5E, ITGAM, ITGAX, MGLL, PSMB8, PSMB9, RPL34, SF3A1, TAP2, TMEM154, TNFSF12, TRIO, XRCC6
Column: NIHMS630801-supplement-1.pdf-13-Transcript
Caption: Chinese discovery cohort of 1,194 cases and 902 controls (Table 1, Supplementary Tables 1–3, **Supplementary Note**)

Genes (15): CARD9, CFH, ENTR1, GPSM1, HLA-DQB1, HLA-DRA, HORMAD2, ITGAM, ITGAX, MTMR3, PMPCA, PSMB8, SNAPC4, TNFSF13, VAV3
Column: NIHMS630801-supplement-1.pdf-14-Gene
Caption: Chinese discovery cohort of 1,194 cases and 902 controls (Table 1, Supplementary Tables 1–3, **Supplementary Note**)

Paper: PMC4213311
